Gene lists read by software from the paper's tables and supplementary files (Rummagene). Names were converted to human gene symbols, whatever the organism studied; row order is not kept.

Genes (6): ASIP GAPDH MC1R MITF TYR TYRP1
Column: esae068_suppl_supplementary_materials.pdf-0-Gene

Paper: PMC12130442
